Paper: PMC4267937
Gene lists read by software from the paper's tables and supplementary files (Rummagene). Names were converted to human gene symbols, whatever the organism studied; row order is not kept.

Column: 2419.pdf-5-Pirmer_ID
Genes (9): ADCY6, ADCY7, ADCY5, ADCY8, ADCY2, ADCY3, ADCY9, ADCY4, ADCY1
